Gene lists read by software from the paper's tables and supplementary files (Rummagene). Names were converted to human gene symbols, whatever the organism studied; row order is not kept.

Genes (10): SFN TH TPH1 TPH2 YWHAB YWHAE YWHAG YWHAH YWHAQ YWHAZ
Column: AJMG-168-423.nxml--Unnamed_0; AJMG-168-423-s003.docx-0-Gene
Caption: noted for YWHAQ and TPH1. The summary of these analyses is presented in Table **II**  Gene‐Based Association Results Using PGC Data. The Reported P‐Values are Unadjusted for Multiple Testing and are Based on 10,000 Permutations. Bonferroni Corrected Significance Threshold P‐value is 0.0031. P‐Values Below 0.1 are Highlighted in Italics. P‐Values Surviving Bonferroni Correction are Highlighted in Bold and ItalicsGene symbolTHTPH1TPH2SFNYWHAQYWHAGYWHAZYWHAEYWHABYWHAH

Paper: PMC5034749
